Paper: PMC10248403
Gene lists read by software from the paper's tables and supplementary files (Rummagene). Names were converted to human gene symbols, whatever the organism studied; row order is not kept.

Column: fonc-13-1139347.pdf-3-Unnamed_1
Genes (5): BRINP1 CBR3 LDB2 RAB22A TRPC6
